Gene lists read by software from the paper's tables and supplementary files (Rummagene). Names were converted to human gene symbols, whatever the organism studied; row order is not kept.

Genes (84): ZMYM6 SMG1 CELF1 QTMAN TCF4 LRP8 STAU2 PISD AMER1 FUBP1 OTUD7B FBXO34 HNRNPH1 ELN KLF12 ZNF148 APP SHOC2 ARRB1 ADD3 CERS6 PLCG1 AKAP6 CDH11 KIF3A KIAA1958 JAG1 RNF38 NAV1 MCAM METTL21A BCLAF1 TRPS1 FARP1 PRKAA1 RPS6KA3 WWP2 STAG2 POGLUT1 MEMO1 IKZF4 POMGNT1 RICTOR BCAP29 TMEM65 SDCBP MBNL2 MSI2 STAM2 RAP1A STYX DST RBBP6 MORC2 BACE2 PIK3CB HNRNPK SMARCA4 NFYB ATP2B4 ANGEL2 KNTC1 HBP1 MEF2C ST3GAL2 RGMA EPHB2 ARHGAP12 KLHDC10 USP16 RANBP3 ALG14 ZBTB20 STRN NCOA7 ARRDC3 ATXN7L3 DCUN1D3 DCUN1D4 AGPAT3 ZMYM2 ENTPD5 KMT2A KANK1
Column: pone.0302702.s009.xlsx-Targetscan_all_DEG-Unnamed_23

Genes (83): FUBP1 STYX GNG2 CPEB3 PGAP2 DNMT3A ANGEL2 NAP1L4 NEK1 TCF3 ASXL2 HMBOX1 SOS1 MSI2 PCMTD1 KLF12 VPS13B SLC39A10 GRID1 MAP4K4 RANBP6 HMGB3 MBNL1 ALG14 AGO3 RAB3GAP2 ZBTB20 CDH11 ERC1 MLLT10 PSD3 TCF4 PLCG1 TRERF1 PHF20L1 TTBK2 ATP2B4 NAALADL2 EPS8 ARRDC3 DDHD1 DCUN1D5 NKAP CAMK2G ZNF148 QTMAN ST3GAL2 KMT2A CBFA2T2 TNIK PRRC2C CHD5 FMR1 ARHGEF2 PIK3CB AREL1 ZZZ3 PRKACB ALG9 PNPO MAP4 DYRK2 COL4A2 UCKL1 ANKRD28 OTUD7B CD151 STRN EMP2 SMAD4 SHOC2 MAP2K3 KIF7 RBPJ VASP ATXN7L3 KHNYN CERS6 GLIS3 CREB1 MCAM BAZ2A EPHB2
Column: pone.0302702.s009.xlsx-Targetscan_all_DEG-Unnamed_24

Genes (77): TNIK PISD GPR34 KLF12 HNRNPK MAP2K7 PDCD10 AGO3 ATP8B4 STYX RANBP3 RBM23 ALG14 CPNE3 ATP2B4 SLC29A1 AMPD3 NUAK1 FMR1 HIVEP2 ZBTB6 HMBOX1 CPEB3 TMEM170A MBNL2 PPFIBP1 DMD ZNF148 UBE3A SOS1 BICC1 WWP1 IKZF2 MEMO1 ZZZ3 PRKACB POLR1C ZNF280C ZNF862 TIAL1 ASXL2 FARP1 NUP153 HIGD1A PSD3 CLOCK RGMA PRRG1 RBPJ CNNM4 ALG9 HAGH ZBTB20 STAG2 DST LRRFIP1 IKZF4 B3GALT2 MBNL1 EMP2 PDE5A SLC39A10 PIP4K2A MLLT10 RPS6KA3 ENTPD5 STAU2 ANKRD28 PIK3R1 CDH11 RAB3GAP2 TCF4 PRKAA1 ZNF335 TMEM184B NDRG2 ARRDC3
Column: pone.0302702.s009.xlsx-Targetscan_all_DEG-Unnamed_25

Genes (79): STAG2 UCKL1 ARRDC3 CPNE3 DST REST HMGB3 ANGEL2 HIVEP2 UBE3A ZBTB20 PDCD10 SHOC2 KMT2A AGO3 DGKE FMR1 MBTD1 QTMAN ZMYND11 UNC45A CREB1 CAMKK2 UBE3B ATP2B4 VPS13B ZNF280C MSI2 HOMER2 TIMP2 EPB41L3 MEF2C AGBL5 PICALM RCC2 MAP4K4 MAP4 PGAP2 SMAD4 PLAGL1 CACNA1H PGAP1 ARRB1 GNB1 SMAD1 ST3GAL2 CBFA2T2 DDHD1 ADD3 MVB12B B3GALT2 LRP8 NAALADL2 CIT STAU2 NKAP TMEM65 DEPDC1 SMG1 U2SURP TLN2 GNG2 RNF2 PRRC2C BAZ2A RAP1A TIAL1 STYX DGCR2 DCUN1D4 FARP1 BCAP29 ASXL2 RBPJ STRN TRPS1 WWP1 AGPAT3 DMD
Column: pone.0302702.s009.xlsx-Targetscan_all_DEG-Unnamed_26

Genes (74): IKZF2 PTPRF LUC7L3 NFYB DGCR2 SENP6 CPEB3 HTT REST MLLT10 ZMYND11 ATXN7L3 PRR3 BICC1 KMT2A RICTOR STAM2 THSD4 MSI2 DYRK2 OTUD7B HBP1 MVB12B EMP2 FYCO1 TRMU RANBP6 ENTPD5 DCUN1D5 ANKRD28 MDFIC CDC14A ARRDC3 ZNF148 SHOC2 TIAL1 MBNL1 ARHGAP28 TRIQK PIK3R1 QTMAN RAP1A DEDD CLOCK EPN1 BCL6 SLC23A2 RPS6KA3 TCF4 VPS13B ATP11B ANGEL2 ZZZ3 HIVEP2 STAU2 MEF2C AGO3 PRRC2B NAALADL2 TNIK CTTNBP2 MORC2 DMD ALG9 PSD3 HERC3 ATP2B4 MAP4K4 ZBTB20 SLC29A1 HMBOX1 PDCD10 TIA1 HECTD4
Column: pone.0302702.s009.xlsx-Targetscan_all_DEG-Unnamed_27

Genes (76): THSD4 HNRNPH1 NHLRC3 RAB3GAP2 POLR1C TNIK ZMYND11 LUC7L3 OTUD7B EPS8 TRAF7 BICC1 EPHB2 CBFA2T2 ALG14 ZMYM2 ZNF711 DNMT3A TTC1 B3GALT2 RALB CLASP1 FMR1 GSN GNG2 KLHDC10 KMT2A ADD3 STRN MEF2C RICTOR PLCG1 PANK2 CHD5 DYRK2 STAG2 ZBTB20 FUBP1 KHNYN CDH11 RBPJ DMPK FYCO1 HERC4 EMP2 ASXL2 PCBP2 PTGES3L CYLD MBTD1 RAP1A WWP1 RCC2 TCF3 PHF20L1 MAP4 DMD PICALM RPS6KA3 SMG1 TMEM170A TCF4 MAP4K4 STAU2 STX5 ORMDL3 EPB41L3 NKAP ZZZ3 KLF12 ERC1 BAZ2A AKAP6 PIK3CB RNF38 RNF2
Column: pone.0302702.s009.xlsx-Targetscan_all_DEG-Unnamed_28

Genes (69): PHF20L1 RANBP3 DMD LIPA TRERF1 MAP4K4 HNRNPK DEPDC1 CYLD FUBP1 CA12 DYRK2 STRN ARHGAP5 SMARCA4 RAP1A CBFA2T2 POGLUT1 KANK1 NFYB STX5 SMAD4 AGO3 SHOC2 PISD DNMT3A CACNA1G AGPAT3 ZNF280C LHFPL2 SUCLA2 VDR HNRNPA2B1 BACE2 AREL1 ZMYM2 TNIK RNF38 RBBP6 CAMK2G QTMAN PIK3CB KIF3A TCF3 CNNM4 DDHD1 STYX GNB1 HECTD4 POMGNT1 ATP2B4 NAV1 EMC1 NUAK1 MSI2 KNTC1 RAB3GAP2 EVI2B GIGYF2 ARRDC3 DST TIMP2 RPS6KA3 SENP6 ATXN7L3 LRP8 TIAL1 MEMO1 LUC7L3
Column: pone.0302702.s009.xlsx-Targetscan_all_DEG-Unnamed_29

Genes (69): AMPD3 ALG9 STX5 PISD LHFPL2 CEP128 PLCG1 SOS1 ZMYND11 ADD3 MEF2C HIVEP2 PIK3CB SMAD4 MDFIC REST CPEB3 STRN SLC23A2 DCUN1D4 ZZZ3 GNPTG DCUN1D5 DMD NAALADL2 KMT2E MBTD1 TIA1 FUBP1 EPS8 STAU2 CLOCK RAP1A HIBCH STYX MBNL2 PRRG1 CDH11 SMG1 KLF12 GNG2 UBAP2 CPNE3 TRPS1 SMAD1 STAG2 RICTOR CYLD CADPS2 ATP8B4 DNMT3A STAM2 CHD3 TMEM170A ST3GAL2 DLG4 RCC2 NIN RNF38 ZBTB6 SMUG1 TMEM65 DYRK2 LRP8 MSI2 ZNF148 FMR1 KMT2A TCF4
Column: pone.0302702.s009.xlsx-Targetscan_all_DEG-Unnamed_30

Genes (62): HIGD1A GNG2 PRKAA1 SDCBP ZBTB6 WWP2 CTTNBP2 ZNF280C CHD3 HMBOX1 DGKE POMGNT1 STYX BACH1 BICC1 NUAK1 WWP1 CREB1 SOS1 DHX30 ZNF76 CYLD KIF3A ARHGEF6 GLIS3 ARHGAP5 DYRK2 MAP4 CLOCK ZMYM2 KNTC1 SVIL DCLRE1A VPS13B KMT2A BAZ2A SMAD1 SLC23A2 ZBTB20 ENTPD5 DST PRKACB DMD STAU1 CDC14A GPR34 CELF1 RPS6KA3 SMG1 BCLAF1 NCOA7 HNRNPA2B1 FMR1 FYCO1 HBP1 RICTOR MSI2 CD151 FUBP1 RBM23 MBNL2 DNAJC5
Column: pone.0302702.s009.xlsx-Targetscan_all_DEG-Unnamed_31

Genes (59): CNNM4 CDC14A KLHDC10 EPS8 SMG1 TLN2 DCUN1D5 KANK1 KIAA0825 GNE KIAA1958 AKAP6 PLCG1 DEPDC5 CAMK2G TIAL1 CEP128 PSD3 RALB HIVEP2 SMAD1 STRN AMER1 APP STAG2 QTMAN AGPAT3 SUPT3H ZBTB20 PIK3CB OTUD7B NKAP TCF4 TIA1 CHD5 TRPS1 DNAJC5 PRR3 PTPN12 ZNF280C CREB1 ERC1 LUC7L3 SAP30BP DNMT3A KIF3A NAP1L4 VPS13B NUP153 IFT88 HERC3 RGS10 RPS6KA3 U2SURP IKZF2 ATP2B4 TNIK GIGYF2 SLC23A2
Column: pone.0302702.s009.xlsx-Targetscan_all_DEG-Unnamed_32

Genes (60): CLASP1 CERS6 SOS1 REST TIMP2 KIAA1958 AGO3 PIP4K2A NKAP NHLRC3 NCK1 LUC7L3 KLHDC10 ZMYND11 DNMT3A PDCD10 CELF1 RGMA QTMAN TRERF1 GNG2 AGPAT3 FMR1 LIPA CDH11 FUBP1 RPS6KA3 ST3GAL2 TRPS1 ARHGAP28 RNF38 AKAP6 CACNA1H VPS13B ZMYM2 HNRNPA2B1 PRRC2C EPB41L2 DYRK2 BCL6 ARHGEF11 MDFIC CEP128 ARRDC3 ARRB1 ZBTB20 DCLRE1A BACH1 CBFA2T2 DCUN1D3 METTL21A POMGNT1 RCC2 TNIK ANKRD28 PIK3R1 ZNF148 DST ENTPD5 DGCR2
Column: pone.0302702.s009.xlsx-Targetscan_all_DEG-Unnamed_33

Genes (57): CREB1 NUP153 NCK1 ZNF280C ARB2A CAMKK2 RBPJ NCOA7 LUC7L3 CDH11 TIAL1 TIA1 KLF12 SLC23A2 CBFA2T2 PSD3 TRPS1 CELF1 SOS1 SMG1 ANGEL2 VPS13B RNF38 TCF4 ZMYM2 HERC3 MEMO1 AREL1 HNRNPK LRP8 CAMTA2 POLR1C FUBP1 HMGB3 CPEB3 QTMAN ZMYND11 MEF2C AKAP6 MAP4 ATXN7L3 DNMT1 U2SURP DCUN1D3 GNPTG TNIK KHNYN PRKACB SENP6 MSI2 MBNL1 ZNF148 EVI2B SVIL KMT2A CYLD ALG9
Column: pone.0302702.s009.xlsx-Targetscan_all_DEG-Unnamed_34

Genes (55): PRRG1 CDH11 KMT2A UNC45A CYLD PRR3 COL4A2 NKAP LIMA1 APP CPEB3 ERC1 DMPK RALB PTPRF CNNM4 ZMYM2 MDFIC ELN PRKACB VPS13B DHX30 METTL21A BACE2 FMR1 TTBK2 DST BAZ2A RPS6KA3 TMEM170A FUBP1 ASXL2 AGO3 KIAA1958 PIK3CB RNF38 TRIQK TNIK TCF4 MLX CLASP1 CHST15 MAP4 MBNL1 TIA1 SHOC2 FGD6 EPHB2 ANKRD28 MBTD1 PSD3 DEDD ANGEL2 GNB1 KLF12
Column: pone.0302702.s009.xlsx-Targetscan_all_DEG-Unnamed_35

Genes (51): TNIK DMD RPS6KA3 KHNYN STYX BICC1 MBTD1 DNMT1 BACH1 ZNF148 GNE PRKAA1 CLASP1 PTPN18 EPHB2 CLOCK RAP1A BCL6 SHOC2 MSI2 TLN2 ALG9 MVB12B ENTPD5 DCUN1D3 DNMT3A ADGB DDHD1 TRPS1 DYRK2 AKAP6 GULP1 IKZF2 CAMKK2 TRERF1 LUC7L3 PIK3CB TCF4 QTMAN HNRNPA2B1 RICTOR NCOA7 RBM23 PLAGL1 CELF1 HBP1 ERC1 OTUD7B ARRDC3 METTL21A PTPRF
Column: pone.0302702.s009.xlsx-Targetscan_all_DEG-Unnamed_36

Genes (53): DEDD HMBS PTGES3L TRPS1 SMARCA4 ATP2B4 EPHB2 TIMP2 PLEC CREB1 IKZF2 SNAP23 FMR1 RPS6KA3 GNE GULP1 ARHGEF6 FGD6 ZMYND11 KLHDC10 ASXL2 CELF1 ZNF148 DGCR2 CERS6 MORC2 BCL6 AMER1 PLAGL1 DLG4 DCUN1D3 ABCF1 QTMAN ZC3H11A EPS8 ABCC9 NAP1L4 CLASP1 BAZ2A PCMTD1 FARP1 RAP1A HMBOX1 JAG1 PDE5A SMG1 PCBP2 TCF3 DMD CBFA2T2 CPEB3 FYCO1 NKAP
Column: pone.0302702.s009.xlsx-Targetscan_all_DEG-Unnamed_37

Genes (49): ATXN7L3 SMUG1 DMD RAB3GAP2 RGMA MBTD1 RPS6KA3 ARRDC3 ANKRD28 PRKACB THSD4 UBE3A BACH1 MEF2C ZNF148 CAMK2G KLHDC10 CREB1 VASP FUBP1 WWP1 PSD3 MLX BAZ2A KMT2A GNB1 SOS1 DEPDC5 ZNF711 STAU1 RNF38 TIA1 NAV1 APP DST REST MLLT10 DCUN1D4 MAP4K4 ASXL2 ZBTB20 STRN TRPS1 PIP4K2A TCF4 MBNL1 PRRG1 RANBP6 TNIK
Column: pone.0302702.s009.xlsx-Targetscan_all_DEG-Unnamed_38

Genes (49): ZNF84 DNMT3A DCUN1D3 PIK3CB MLLT10 TIMP2 U2SURP NAV1 KIFAP3 TRERF1 RNF38 ADD3 YPEL5 QTMAN IKZF2 MBNL1 RPS6KA3 HNRNPK DGKE EVI2B TIAL1 ANKRD28 ZNF711 NHLRC3 ZC3H11A NUP153 PICALM KMT2A ARHGEF4 MEMO1 RICTOR CDH11 RBPJ NAALADL2 SNAP23 CPEB3 SUPT20H FMR1 TMEM161B TIA1 NCK1 HNRNPA2B1 POLR1C SLC39A10 NPR3 FARP1 KMT2E ASXL2 GLIS3
Column: pone.0302702.s009.xlsx-Targetscan_all_DEG-Unnamed_39

Genes (48): ADD3 DDHD1 ZBTB20 AGO3 ANKRD28 CYLD CREB1 ARHGEF11 MAP2K3 DCUN1D3 TRPS1 DCUN1D4 TCF4 DCUN1D5 GNG2 CNTN3 CIT ELN DNMT3A TMEM161B KNTC1 FUBP1 PDE5A MBTD1 RBPJ PHF20L1 PRRG1 ALG9 DEDD SMUG1 STAG2 CEP128 MVB12B TRERF1 TNIK EMP2 ARHGAP12 CLOCK MAP4K4 DHX30 PRKACB TANGO2 GULP1 MBNL1 DST TMEM170A CA12 AGPAT3
Column: pone.0302702.s009.xlsx-Targetscan_all_DEG-Unnamed_40

Genes (48): LHFPL2 EPHB2 KANK1 STAU1 ZNF623 CDC14A HIVEP2 JAG1 PDCD10 PRRC2B RAB3GAP2 MAP4K4 ANKRD28 DST REST BCAP29 MBTD1 STAM2 CEP63 RANBP3 DGKE PRRC2C STRN RGMA KLHDC10 METTL21A ARHGAP5 MORC2 EPS8 CELF1 WWP2 STAG2 WWP1 GRID1 RBPJ SMG1 POMGNT1 DMD ASXL2 STYX HMBOX1 PIK3R1 BICC1 PCBP2 TRERF1 NSMF DCUN1D3 KIAA1958
Column: pone.0302702.s009.xlsx-Targetscan_all_DEG-Unnamed_41

Genes (47): TRERF1 HNRNPA2B1 KMT2A ARHGAP5 DDHD1 PIK3R1 ZNF280C DMD DCUN1D4 TIAL1 RBBP6 VPS13B NAP1L4 PCM1 ASXL2 AGO3 GHR ATXN7L3 U2SURP STAG2 PLD1 ADD3 FUBP1 TMEM161B ZBTB20 NAALADL2 HIVEP2 CBFA2T2 TRIP12 MAP4 LIPA TRPS1 AMER1 MBNL2 CNNM4 TCF4 ANGEL2 PCMTD1 LUC7L3 METTL21A ZNF148 KIF3A HNRNPH1 AKAP6 DGCR2 IKZF2 SUPT3H
Column: pone.0302702.s009.xlsx-Targetscan_all_DEG-Unnamed_42

Genes (41): DMD JAG1 DLG4 CELF1 EPB41L2 VDR TRPS1 HMBOX1 ATP2B4 TRERF1 PRRG1 SRRM1 ZNF148 PIK3CB EPS8 ZNF711 REST PGAP1 CERS6 OTUD7B PSD3 ANKRD28 PDCD10 AREL1 RGMA SLC6A20 TCF4 RCC2 CA12 ZBTB20 AKAP6 SNAP23 MBNL1 MBNL2 CPEB3 SLC9B2 STAU2 PIP4K2A SHOC2 HIVEP2 SLC29A1
Column: pone.0302702.s009.xlsx-Targetscan_all_DEG-Unnamed_43

Genes (42): EPN1 RPS6KA3 RBBP6 U2SURP IKZF2 PCBP2 VDR ZC3H11A TRERF1 KMT2E TIAL1 AREL1 SLC39A10 BCLAF1 LHFPL2 PRRC2C DGCR2 ATP2B4 RNF38 ZMYND11 FMR1 TRIP12 DCUN1D3 ENTPD5 KIF3A CREB1 STRN ARRDC3 CLOCK BAZ2A KNTC1 SENP6 PIK3R1 BCL6 MEMO1 ST3GAL2 TLN2 PRR3 CA12 CAB39L HERC3 SNAP23
Column: pone.0302702.s009.xlsx-Targetscan_all_DEG-Unnamed_44

Genes (35): ATP11B DNMT3A MEMO1 FUBP1 MAP4K4 DYRK2 MEF2C DEDD SOS1 PIK3R1 PSD3 ANGEL2 SLC23A2 ZBTB20 EPS8 ZNF148 IKZF2 ARB2A CYLD CLASP1 DCUN1D4 TRERF1 SETDB1 DMD QTMAN ENTPD5 TCF4 TIMP2 CNTN3 PICALM DST DGCR2 ZBTB6 GULP1 TLN2
Column: pone.0302702.s009.xlsx-Targetscan_all_DEG-Unnamed_45

Genes (37): NHLRC3 FMR1 POMGNT1 DNMT3A AGPAT3 RGMA SMAD1 DEPDC1 SENP6 TNIK STAU1 SMARCA4 UBE3A HNRNPA2B1 CCAR1 LIPA KMT2A CAMTA2 ENTPD5 RBM23 TRIP12 TLN2 CPEB3 QTMAN MBNL2 IKZF2 TIAL1 EPS8 NKAP ADD3 SMUG1 MBTD1 PIP4K2A KIAA1958 CAMKK2 RANBP3 STYX
Column: pone.0302702.s009.xlsx-Targetscan_all_DEG-Unnamed_46

Genes (34): PHF20L1 QTMAN HMBOX1 KMT2A DGKE NAV1 CA12 ZC3H11A CERS6 CREB1 TMEM170A TRIP12 MBNL2 GNG2 RICTOR RBM23 POGLUT1 DEPDC5 AMPD3 MVB12B SOS1 CNTN3 DST MLLT10 DGCR2 GNE RNF38 NAALADL2 CLOCK STAU1 JAG1 ARRB1 IKZF4 FMR1
Column: pone.0302702.s009.xlsx-Targetscan_all_DEG-Unnamed_47

Genes (31): TCTA MLLT10 SMAD4 FMR1 SAP30BP ZMYND11 AGO3 IKZF2 VPS13B ALG9 AKAP6 PANK2 NCOA7 ATXN7L3 RBPJ CDH11 ZBTB6 DCUN1D4 DHX30 TNIK DGCR2 TCF4 SMAD1 CNNM4 PCMTD1 KLF12 RNF2 ZBTB20 DCUN1D3 SVIL DCUN1D5
Column: pone.0302702.s009.xlsx-Targetscan_all_DEG-Unnamed_48

Genes (30): TNIK POMGNT1 BAZ2A CA12 DNMT3A DNAJC5 KMT2A PCBP2 ZMYM2 CTTNBP2 CBFA2T2 FGD6 MBTD1 HOMER2 RNF2 CELF1 HMBOX1 PDE5A RNF38 TRIQK SDCBP CREB1 LUC7L3 HBP1 ARB2A ZBTB20 ATP11B CHD3 PCMTD1 ZNF76
Column: pone.0302702.s009.xlsx-Targetscan_all_DEG-Unnamed_49

Genes (29): PLD1 LHFPL2 SUPT3H ARHGEF4 ELN PIK3R1 SLC39A10 CYLD ATP11B MBTD1 HDHD2 ABCF1 SRRM1 HMGB3 HMBOX1 LIPA BACH1 STRN HECTD4 CNTN3 NCK1 ANGEL2 ANKRD28 CEP128 CAMKK2 SOS1 ALG14 HBP1 CELF1
Column: pone.0302702.s009.xlsx-Targetscan_all_DEG-Unnamed_50

Genes (29): DCUN1D3 EPHB2 DCUN1D5 VPS13B ZNF605 CPEB3 TIAL1 PRRC2C CHRD NKAP STAG2 QTMAN DGCR2 B3GALT2 PIK3CB CEP250 ATP2B4 U2SURP WWP1 PHF20L1 DMD CACNA1G NDRG2 BICC1 ANGEL2 BCLAF1 PCM1 CAMKK2 ALG9
Column: pone.0302702.s009.xlsx-Targetscan_all_DEG-Unnamed_51

Genes (28): PGAP1 DEPDC1 HTT GIGYF2 CACNA1G PTGES3L RAP1A BCL6 CYLD TIA1 CIT KMT2A CREB1 ZMYM2 TRPS1 CBFA2T2 DST KIF3A CA12 TRERF1 PCM1 NHLRC3 U2SURP UNC45A CERS6 DCUN1D4 PPFIBP1 SLC25A40
Column: pone.0302702.s009.xlsx-Targetscan_all_DEG-Unnamed_52

Genes (27): RNF38 MAP2K3 RAB3GAP2 ATP8B4 PIK3R1 DEDD PPIP5K1 ASXL2 CREB1 JAG1 TRPS1 PRRC2C SLC23A2 MAP4K4 ZFYVE1 HECTD4 PCMTD1 MBNL2 CCAR1 DCUN1D5 KMT2A TRERF1 VPS13B SLC39A10 LRRFIP1 GHR DGKE
Column: pone.0302702.s009.xlsx-Targetscan_all_DEG-Unnamed_53

Genes (27): RAB3GAP2 RPS6KA3 CEP128 KIAA1958 ARRB1 FMR1 TMEM161B MAP2K3 NCOA7 POGLUT1 NHLRC3 EPB41L2 TRIP12 ANGEL2 ATXN7L3 TCF4 KHNYN SENP6 CEPT1 ALG9 SMG1 PDE5A BICC1 CHD5 TIA1 MVB12B CEP63
Column: pone.0302702.s009.xlsx-Targetscan_all_DEG-Unnamed_54

Genes (25): TIMP2 CDH11 CEP128 WWP1 IKZF4 CERS6 DST AGPAT3 GNG2 PIK3R1 HNRNPH1 STAU2 U2SURP ALG14 KLF12 METTL21A ARHGAP12 PDCD10 PRRC2C DNMT3A ZC3H11A FMR1 ZBTB20 BCL6 COL14A1
Column: pone.0302702.s009.xlsx-Targetscan_all_DEG-Unnamed_55

Genes (23): PRKAA1 SMARCA4 MAP2K3 RNF2 EPB41L3 PLAGL1 SUPT3H PIK3R1 NHLRC3 VDR CBFA2T2 RBPJ ZBTB6 DEDD NKAP MEF2C DGKE NEK1 RPS6KA3 CHST15 BICC1 MBNL2 MBTD1
Column: pone.0302702.s009.xlsx-Targetscan_all_DEG-Unnamed_56

Genes (21): HBP1 ARRDC3 STAG2 FMR1 DST CDC14A ANKRD28 RAP1A CLOCK PLD1 PGAP1 SMAD1 KLHDC10 DYRK2 ZNF280C SLC39A10 KMT2A TPP1 KHNYN ARHGAP5 CPEB3
Column: pone.0302702.s009.xlsx-Targetscan_all_DEG-Unnamed_57

Genes (21): SLC23A2 AGPAT3 TRPS1 ZNF148 CTTNBP2 AMER1 EMC1 COL4A2 CAMTA2 FARP1 RGMA GNG2 PRRG1 DST VPS13B USP16 IKZF2 BICC1 RNF38 AMPD3 BCL6
Column: pone.0302702.s009.xlsx-Targetscan_all_DEG-Unnamed_58

Genes (21): TIA1 DCUN1D4 VASP HTT BCLAF1 CEP128 TLE3 METTL21A CNTN3 PTPN12 PGAP1 DCUN1D5 MBTD1 RNF38 MLX FGD6 VPS13B DST RGMA HERC3 KNTC1
Column: pone.0302702.s009.xlsx-Targetscan_all_DEG-Unnamed_59

Genes (16): BCL6 TCTA ATP11B CDC14A PSD3 EPS8 POMGNT1 NUAK1 RMDN2 CERS6 MEF2C KHNYN ANGEL2 ZBTB20 DST METTL21A
Column: pone.0302702.s009.xlsx-Targetscan_all_DEG-Unnamed_60

Genes (15): ERC1 PLD1 RICTOR MBNL2 NPR3 TRPS1 CDC14A PJA1 ARL2BP SMAD1 STAU1 RBPJ SLC39A10 CAB39L ASXL2
Column: pone.0302702.s009.xlsx-Targetscan_all_DEG-Unnamed_61

Genes (13): TNIK SMG1 RAB3GAP2 POMGNT1 NFYB MKLN1 CAMTA2 BCLAF1 TMEM63A MBNL1 ZNF148 PISD CCAR1
Column: pone.0302702.s009.xlsx-Targetscan_all_DEG-Unnamed_62

Genes (11): FYCO1 ABCC9 AMPD3 AGO3 FUBP1 DMD MBNL2 SMAD1 CAMTA2 GHR HTT
Column: pone.0302702.s009.xlsx-Targetscan_all_DEG-Unnamed_63

Genes (10): VPS13B CREB1 RBM23 TIA1 SMG1 TRERF1 ATP11B SLC39A10 ZBTB20 ZMYM2
Column: pone.0302702.s009.xlsx-Targetscan_all_DEG-Unnamed_64

Genes (10): CAMKK2 PGAP1 U2SURP VCAM1 EPHB2 ANKRD28 GNA12 CELF1 ZBTB20 ZC3H11A
Column: pone.0302702.s009.xlsx-Targetscan_all_DEG-Unnamed_65

Genes (9): BICC1 ALG14 IKZF2 TMEM161B SENP6 PIK3R1 PRRG1 TRIP12 HNRNPH1
Column: pone.0302702.s009.xlsx-Targetscan_all_DEG-Unnamed_66

Genes (8): QTMAN TRPS1 HNRNPK ZBTB6 BACE2 CHRD BCLAF1 DST
Column: pone.0302702.s009.xlsx-Targetscan_all_DEG-Unnamed_67

Genes (6): HTT CREB1 SLC1A5 PLD1 TRERF1 UBE3A
Column: pone.0302702.s009.xlsx-Targetscan_all_DEG-Unnamed_68

Genes (5): CPNE3 GULP1 DGCR2 SAP30BP EPS8
Column: pone.0302702.s009.xlsx-Targetscan_all_DEG-Unnamed_69

Genes (67): BICC1 NUAK1 CEP128 ZNF862 CABIN1 PLD1 MEF2C PTPN12 NKAP STAG2 TCF4 ZBTB20 GRID1 NFYB PSD3 CAMK2G EPS8 TCF3 TRERF1 MEMO1 FMR1 TRIP12 FUBP1 TNIK BAZ2A DNMT3A ARHGEF6 SLC23A2 ZC3H11A NAV1 GHR GNA12 HBP1 MSI2 ARRDC3 PLCG1 PTPRF VDR DST STRN SHOC2 CELF1 PIK3R1 CBFA2T2 ATP8B4 KLF12 ZMYND11 CCDC77 QTMAN DCUN1D5 CA12 ABCF1 NPR3 KLHDC10 CREB1 KMT2E SCRN3 ZZZ3 RPS6KA3 CLOCK APP STAU2 ZNF148 GNPTG STYX PIP4K2A DCUN1D4
Column: pone.0302702.s009.xlsx-Targetscan_downreg_DEG-Unnamed_6

Genes (80): EIF4G1 SHOC2 CBFA2T2 APP ZNF148 PTPN12 QTMAN PSD3 THSD4 CACNA1G HMBOX1 TRERF1 NFYB SNAP23 DST RPS6KA3 PHF20L1 AP4B1 METTL21A KLF12 FMR1 MEF2C NUP153 CELF1 ZMIZ2 DGKE ZZZ3 NCOA7 TCF4 ORMDL3 PIK3CB DCUN1D4 ZBTB20 MAP2K7 CNTN3 TTBK2 SLC23A2 TCF3 STYX STRN BAZ2A VPS13B RBM23 MSI2 TMEM65 KLHDC10 NPR3 PLD1 RALB PTPRF KANK1 ABCC9 FUBP1 NHLRC3 DNMT3A MEMO1 CAMK2G HIVEP2 TCTA DCUN1D5 ARHGAP12 ZNF81 GRID1 GNPTG CALCRL KMT2E PIK3R1 PLCG1 NUAK1 NAV1 MDFIC ALG9 ZMYND11 CLOCK IKZF2 ALG14 CAMTA2 TMEM161B TNIK ARHGAP5
Column: pone.0302702.s009.xlsx-Targetscan_downreg_DEG-Unnamed_7

Genes (87): CEP63 ABCC9 SLC23A2 PIK3CB FMR1 PLD1 RBBP6 ZBTB20 TTBK2 FYCO1 TCF3 CHST15 STAG2 CEP128 TANGO2 POLR1C STRN CLASP1 CELF1 HIVEP2 KIF3A GIGYF2 APP TCF4 ATXN7L3 TMEM65 RPS6KA3 ZNF148 VPS13B GNE HNRNPA2B1 ZBTB6 MEF2C SLC29A1 DCUN1D5 PRRC2B CREB1 PSD3 SENP6 PTPN12 YPEL5 PPFIBP1 EIF4G1 CAMK2G ARRDC3 DST TNIK QTMAN FUBP1 DNMT3A MAP4 NAV1 MBTD1 ARHGEF6 KLF12 CNTN3 SHOC2 NCOA7 ZZZ3 PHF20L1 ZC3H11A BAZ2A CACNA1G CLOCK ALG14 THSD4 MSI2 MAP2K7 KLHDC10 EP400 STX5 NPR3 MEMO1 MBNL2 STYX ZMIZ2 MDFIC CALCRL NFYB NUAK1 STAU2 GRID1 ARHGAP12 PTPRF TRERF1 RCC2 FGD6
Column: pone.0302702.s009.xlsx-Targetscan_downreg_DEG-Unnamed_8

Genes (89): APP TNIK ALG9 METTL21A GNPTG SYT12 SOS1 GULP1 ZNF148 CAMK2G MSI2 FUBP1 SLC23A2 CREB1 THSD4 NAV1 PRRC2B CBFA2T2 BICC1 FMR1 MEMO1 HNRNPA2B1 RPS6KA3 TRIP12 NUP153 ARHGAP12 GHR MAP2K7 POLR1C TMEM65 FGD6 PLCG1 NCOA7 PIK3R1 RBM23 STAU2 PRKAG1 ARHGEF6 ZBTB20 PPFIBP1 ZC3H11A TTBK2 STAG2 MEF2C KMT2E MBNL2 NPR3 PSD3 RGMA CNTN3 PIK3CB PHF20L1 ZC3H18 CLOCK ATXN7L3 PTPRF ZNF81 ARRDC3 CEP63 PRRG1 SAP30BP MBTD1 ARHGAP5 MAP4 SHOC2 MVB12B HIGD1A STX5 QTMAN DNMT3A PRKAA1 TCF4 PTPN12 ZZZ3 NUAK1 ALG14 STRN EPS8 CLASP1 RCC2 KLF12 CDC14A TANGO2 SLC29A1 NKAP GRID1 CELF1 DCUN1D4 KLHDC10
Column: pone.0302702.s009.xlsx-Targetscan_downreg_DEG-Unnamed_9

Genes (88): SLC23A2 PIK3R1 MBNL2 PIK3CB MEF2C ZMYND11 CELF1 MAP2K7 SLC39A10 MAP2K3 NAV1 VPS13B SHOC2 BAZ2A TNIK ALG9 PTPN12 ARHGEF6 STRN KIF3A ZNF81 NPR3 KLF12 MLLT10 FMR1 CREB1 DNMT3A BICC1 CALCRL PLAGL1 GNA12 ZNF148 ALG14 MSI2 CAMK2G TANGO2 APP TRERF1 ZBTB20 RBBP6 FUBP1 RPS6KA3 ZBTB6 FGD6 HMBOX1 RGMA DCUN1D5 STX5 ARHGAP12 DST CAMTA2 PTPRF HNRNPA2B1 PRRC2B TMEM65 PHF20L1 ABCC9 DHX30 POMGNT1 TTBK2 NKAP EPS8 STYX TCF4 PSD3 GRID1 PRKAG1 GHR ATXN7L3 HBP1 WRAP73 ZZZ3 QTMAN THSD4 SMAD4 KLHDC10 RALB CEP128 CLASP1 MBTD1 NUP153 DCUN1D4 RCC2 ZMIZ2 KMT2E ARRDC3 CBFA2T2 CLOCK
Column: pone.0302702.s009.xlsx-Targetscan_downreg_DEG-Unnamed_10

Genes (89): TTBK2 ZC3H11A PHF20L1 MEF2C CLOCK MEMO1 SOS1 ARRDC3 CEP63 PCBP2 CELF1 ZBTB20 VPS13B ZMYND11 NAV1 STYX HBP1 TMEM65 BAZ2A ABCC9 QTMAN ZNF148 GHR CAMK2G TNIK KLHDC10 ALG14 STX5 RPS6KA3 RGMA STAU2 KMT2E POMGNT1 TRERF1 RCC2 STRN NCK1 SLC29A1 MAP4 CREB1 CALCRL PLCG1 SLC23A2 MIS12 STAG2 DNMT3A CBFA2T2 MAP2K7 BICC1 GNB1 DCUN1D4 PPFIBP1 PLD1 TRIP12 ORMDL3 SMAD4 ARHGAP12 PIK3CB KLF12 SHOC2 ZZZ3 APP CEP128 POLR1C CDC14A GNPTG HIVEP2 KIF3A PRRG1 FUBP1 PRKAA1 IKZF2 PLAGL1 TCF4 EARS2 PTPRF FMR1 PIK3R1 MBTD1 MBNL2 SCRN3 CLASP1 ALG9 CNTN3 RALB NKAP SYT12 MSI2 ATXN7L3
Column: pone.0302702.s009.xlsx-Targetscan_downreg_DEG-Unnamed_11

Genes (81): STYX ZC3H11A DGKE CHST15 PSD3 ATXN7L3 CALCRL SVIL VPS13B DNMT3A DCUN1D4 MBTD1 NUP153 TCF4 RBM23 RPS6KA3 NCOA7 GNE SCRN3 YPEL5 DST ALG9 ARHGAP12 STAG2 CBFA2T2 ZNF148 CREB1 CAMK2G TCF3 SOS1 ARRDC3 CDC26 TNIK TMEM161B PLCG1 CLOCK MSI2 DHX30 SENP6 CEP19 CLASP1 CD151 ALG14 MEF2C CEP63 PIK3CB NAV1 FUBP1 FMR1 BAZ2A TANGO2 PCBP2 RCC2 RGMA FYCO1 IKZF2 RBBP6 TRIP12 SLC23A2 PIK3R1 ZBTB20 MBNL2 ARHGAP5 MEMO1 TMEM65 STAU2 SLC39A10 QTMAN ZZZ3 KMT2E WWP1 EPS8 BICC1 TRERF1 ORMDL3 NKAP APP TIA1 MVB12B KLF12 CELF1
Column: pone.0302702.s009.xlsx-Targetscan_downreg_DEG-Unnamed_12

Genes (83): ZZZ3 POGLUT1 MBNL2 CBFA2T2 ORMDL3 NKAP TMEM65 NHLRC3 STYX CREB1 HMBOX1 SLC29A1 ALG14 RGS10 APP AGBL5 IKZF2 NAV1 HNRNPA2B1 PCBP2 TNIK DGKE TRERF1 ATXN7L3 SMAD4 ARHGEF6 STAU2 ZNF148 PLAGL1 ZC3H11A PIK3CB YPEL5 RCC2 FMR1 KLF12 TTBK2 PRKAA1 PIK3R1 CLOCK ARHGAP5 EPS8 NUAK1 MSI2 VPS13B MEF2C KLHDC10 DNMT3A FGD6 GNE HIVEP2 PTPRF EIF4G1 ARHGAP12 MAP4 HBP1 GNA12 MBTD1 TCF4 SHOC2 DHX30 FUBP1 EARS2 ZNF81 RPS6KA3 KMT2E MORC2 QTMAN PSD3 STRN CEP63 RGMA BAZ2A KANK1 ZBTB20 MVB12B GNPTG CELF1 GRID1 ALG9 CAMK2G PTPN12 SLC23A2 RBM23
Column: pone.0302702.s009.xlsx-Targetscan_downreg_DEG-Unnamed_13

Genes (78): CDC14A MVB12B APP MBNL2 TNIK QTMAN RBM23 STYX ZZZ3 IKZF2 MKLN1 HBP1 CREB1 ZBTB20 GRID1 FYCO1 KMT2E TTBK2 GNE CELF1 KANK1 SMAD4 ARHGEF6 ZNF862 CAMK2G SYT12 PLCG1 CLOCK RBBP6 KIF3A PSD3 RPS6KA3 DNMT3A GHR MDFIC TMEM161B HIVEP2 DCUN1D5 NCOA7 PHF20L1 PIK3R1 DST TIA1 ALG14 FUBP1 NFYB VPS13B HMBOX1 STAU2 POLR1C ARHGAP5 ORMDL3 TRIP12 BAZ2A SOS1 ATXN7L3 ATP8B4 CD151 DGKE TCF4 ARHGAP12 SHOC2 ZNF148 PRRC2B ZNF81 KLHDC10 GIGYF2 EPS8 FMR1 ZMYND11 POMGNT1 RGMA CLASP1 TRERF1 ALG9 PIK3CB MORC2 KLF12
Column: pone.0302702.s009.xlsx-Targetscan_downreg_DEG-Unnamed_14

Genes (70): CACNA1G GNA12 ZNF148 CBFA2T2 SENP6 HNRNPA2B1 NKAP MEMO1 BICC1 KLF12 RBBP6 CAMK2G TIA1 APP ZZZ3 YPEL5 SLC39A10 SOS1 SMAD4 STYX ZNF81 EIF4G1 GNB1 TCF4 ZBTB20 STRN NPR3 MAP2K3 MBTD1 HIVEP2 MSI2 CLOCK PRKAA1 CELF1 POGLUT1 MBNL2 NFYB GRID1 ZBTB6 CREB1 ZC3H11A THSD4 VPS13B LIPA HAGH NCOA7 KMT2E PLD1 NUP153 KANK1 TTBK2 ZMIZ2 HMBOX1 ATXN7L3 FUBP1 CAMTA2 BAZ2A IKZF2 QTMAN TMEM161B SHOC2 ZMYND11 SLC23A2 RCC2 ARRDC3 MAP4 CLASP1 HBP1 MLLT10 STAU2
Column: pone.0302702.s009.xlsx-Targetscan_downreg_DEG-Unnamed_15

Genes (66): TCF3 FMR1 LIPA MEMO1 KLHDC10 PIK3R1 BAZ2A GNPTG NEK1 PRKAA1 SOS1 ZMYND11 ATXN7L3 CAMK2G TCF4 MSI2 PSD3 RPS6KA3 CLOCK KIF7 RALB ZZZ3 PRRG1 PLD1 QTMAN DCUN1D4 KANK1 HBP1 DST TRERF1 EPS8 PLCG1 ARHGAP5 SLC39A10 METTL21A SHOC2 STRN KMT2E NAP1L4 KLF12 RGMA NKAP TNIK FGD6 NPR3 SMAD4 DNMT3A ZNF148 STYX TIA1 STAU2 ARRDC3 NHLRC3 RBM23 MBTD1 CREB1 MEF2C HIVEP2 MAP4 SLC23A2 CALCRL KIF3A SLC22A15 ALG9 FUBP1 PHF20L1
Column: pone.0302702.s009.xlsx-Targetscan_downreg_DEG-Unnamed_16

Genes (59): DHX30 CLOCK EMC1 FMR1 KLF12 KLHDC10 TNIK POMGNT1 APP PLCG1 HIVEP2 ALG14 PIP4K2A CREB1 MSI2 STAG2 SOS1 BAZ2A TMEM65 TANGO2 HBP1 GHR MLLT10 DCUN1D4 CBFA2T2 DST KIF3A GNB1 MEF2C TIA1 MBNL2 RCC2 VDR TCF4 THSD4 PIK3R1 RBM23 SAP30BP VPS13B STRN BICC1 FYCO1 HIGD1A ARRDC3 TRERF1 MDFIC DCUN1D5 ZMYND11 ARHGAP5 SHOC2 FGD6 PRRC2B CAMK2G HMBOX1 ZBTB20 PIK3CB MEMO1 QTMAN POGLUT1
Column: pone.0302702.s009.xlsx-Targetscan_downreg_DEG-Unnamed_17

Genes (57): GHR KLHDC10 STX5 TIA1 SMAD4 THSD4 MAP2K7 DCUN1D4 ATXN7L3 TCF4 MSI2 RALB STAU2 MEMO1 NKAP SLC39A10 MBNL2 ALG14 HIVEP2 KANK1 CLOCK NAV1 CDC14A QTMAN ORMDL3 FMR1 CBFA2T2 DNMT3A POMGNT1 PPFIBP1 STYX STRN NUAK1 POLR1C NUP153 RPS6KA3 EPS8 DCUN1D5 ZZZ3 APP FUBP1 KIF3A ARHGAP5 CA12 ZBTB20 SVIL SOS1 WWP1 FYCO1 TTBK2 PIK3R1 KLF12 ZMYND11 PIK3CB CREB1 VPS13B ZNF148
Column: pone.0302702.s009.xlsx-Targetscan_downreg_DEG-Unnamed_18

Genes (55): POMGNT1 RPS6KA3 KLF12 MBNL2 ALG9 ZNF148 TNIK HIVEP2 NFYB FMR1 MDFIC DCLRE1A MBTD1 PRKAA1 PIK3R1 HMBOX1 PLD1 FUBP1 STAU2 DGKE PRRG1 ARRDC3 CEP128 STAG2 NKAP CELF1 TCF4 ZC3H11A CAMK2G PIK3CB DCUN1D5 KLHDC10 PRRC2B STX5 DNMT3A SMAD4 CDC14A KANK1 MSI2 NUAK1 HERC4 WWP1 ZZZ3 MVB12B ARHGAP5 EMC1 STYX GIGYF2 ZBTB6 HNRNPA2B1 DST RBBP6 CLOCK ZMYND11 PSD3
Column: pone.0302702.s009.xlsx-Targetscan_downreg_DEG-Unnamed_19

Paper: PMC11661651 (part 2 of 4)
